Gene lists read by software from the paper's tables and supplementary files (Rummagene). Names were converted to human gene symbols, whatever the organism studied; row order is not kept.

Genes (64): KIF23, KIF24, KIFC1, BCL2L1, CDK1, FOXM1, KDM5A, SLC31A1, TRAF1, SRC, CCNA1, SLC22A2, ABCC1, KIF20A, MAD1L1, BIRC3, GRK5, FOXO3, CYP3A4, ABCG2, GPX4, ULK1, HHEX, FGFR3, LZTS1, SLCO1B3, MCL1, ABCC5, TUBB3, KIF2C, SLC22A1, BCL2, APC, CCNE1, BUB1B, KIF14, PLK1, CYP1A1, BIRC2, MAPT, AURKA, NR1I2, KIF18B, KIF18A, NEK2, IGF1R, MAP4, CYP3A5, CDK2, SYK, CYP2C8, CCNE2, GPSM2, ABCB1, AXL, STMN1, CCNA2, ALDH1A1, BRPF1, XIAP, BUB1, MET, ABCC10, YAP1
Column: pnas.2507203122.sapp.pdf-1-BRx

Genes (9): PTK6, LYN, DYRK1B, MAPK8, SRC, CDK5, JAK2, SGK1, CDK2
Column: pnas.2507203122.sapp.pdf-2-Kinase

Paper: PMC12280942
